Paper: PMC13575130
Source: Rummagene, which extracts columns of genes from supplementary tables. Genes are given as human symbols even where the study used another organism, and not in the table's order.

Column: 41523_2026_970_MOESM1_ESM.pdf-0-Unnamed_0; 41523_2026_970_MOESM1_ESM.pdf-1-Unnamed_0
Genes (20): AKT1 CDH1 CDHR1 CSGALNACT1 DIDO1 ERBB2 GRIN2B HRH2 IRS4 KCNMA1 NFASC OR1J4 PDE3A PIK3CA SASH1 SUN3 TCP11L2 TGFBRAP1 TP53 ZNF644
